Paper: PMC7385515
Gene lists read by software from the paper's tables and supplementary files (Rummagene). Names were converted to human gene symbols, whatever the organism studied; row order is not kept.

Column: mmc1.docx-1-Upstream_Regulator
Caption: Multimedia component 1
Genes (58): NPPB, AHR, MYC, PPARGC1A, APP, RAB1B, PPARA, NKX2-3, PPARD, SLC13A1, SCAP, EP300, ACOX1, MLXIPL, FGF19, HNF4A, ESR1, HSD17B4, IL21, EHHADH, PTEN, TMBIM6, OSM, MYCN, KLF15, FBXO32, XBP1, PNPLA2, INSIG2, SREBF2, RICTOR, SREBF1, IFNA2, ATP7B, ATF6, POR, ERN1, PPARG, KRAS, IFNG, HNF1A, ANGPT2, IL6, ATF4, NR3C1, TGFB1, DGAT1, E2F1, ERBB2, PCK1, SIRT1, SIRT6, STAT1, TNF, TP53, PTGER4, INSIG1, TRIM24
